Paper: PMC8635303
Gene lists read by software from the paper's tables and supplementary files (Rummagene). Names were converted to human gene symbols, whatever the organism studied; row order is not kept.

Column: v1.xml-Table_1-UniProtKB_Entry_Name
Genes (18): ZFP36L1 LOC102724594 MBNL3 ZRSR2 RBM27 MKRN2 CPSF4L TIPARP ZC3H12D RBM26 RNF113B RC3H2 ZC3H12C MBNL2 MKRN3 U2AF1L4 ZC3H12B ZFP36L2
